Paper: PMC9569368 (part 1 of 3)
Source: Rummagene, which extracts columns of genes from supplementary tables. Genes are given as human symbols even where the study used another organism, and not in the table's order.

Column: 41419_2022_5314_MOESM5_ESM.xlsx-Tet-_SEs-Unnamed_7
Caption: marked by extensive stretches of H3K27ac and these SEs are frequently dysregulated in cancer [4**5**]  Table S5
Genes (202): NFIX, DNAJB12, RBFOX2, RANBP3, ZC3H4, MRPL23, UNC5C, TTC8, JUNB, TIAM1, NCOR2, EEFSEC, NUMA1, RARG, S100A11, COG5, TFAP2B, ITGA9, SLC39A14, ZNF704, ZCCHC14, XXYLT1, LGR5, TMEM108, CHGA, SIL1, MED15, SSUH2, MXRA8, ZMIZ1, TWIST1, FAM163A, KRT80, NEBL, ID3, TIMP2, ZFHX3, POPDC2, EGFR, THADA, AOPEP, PLEKHA6, CTIF, EMILIN1, LMO1, DUSP6, LSM4, MXRA7, IL17RD, BCOR, FBXW8, CACNA2D2, NOD1, ZNF423, PPP2R5C, ICA1, SLC6A2, SSBP3, DKK3, TMEM100, ADARB2, NCS1, CXXC5, HM13, HDAC9, TRIO, LMBR1, EXOC4, VAC14, EEIG1, ACACA, TSPAN18, SKIDA1, ADGRA2, PLEKHA2, TMEM229A, TTYH3, MEIS2, IQSEC1, KCNQ1, RGS5, LSP1, CACNG4, CAMK4, PDGFRB, BCL9L, SDK2, RAP1GAP2, BEGAIN, SLIT3, ALK, MSI2, PPP1R16B, HDGF, MFAP4, WDR25, KLF7, TENM4, CCDC57, HAND1, ECE1, UNC5B, PTK7, SOX4, CHD9, PLEKHG5, SIX3, LYN, IRF2BPL, CCND1, SPECC1L, TMEM201, CNKSR3, ZNF608, RPH3A, SLC29A1, ITPK1, KIAA1614, FAM20B, ACTR3B, RBP1, CDK6, BCAS3, LRP5, MAD1L1, MVB12B, ITPR1, KRT19, RAMP1, PRIMA1, DNMT3A, PLCH2, CDK5RAP3, IGSF9B, ITM2C, CHRM3, TMOD1, TUB, MACROD1, ARVCF, KCNQ2, RARA, RNF216, CCDC33, ROR1, CRCP, LRFN2, NOL4L, CYTH1, MTCL1, PKD1, COLEC11, NFIB, KIF26A, PPP1R12B, IRF2BP2, PRKCH, RALGDS, ELN, SSH2, ESRRG, LMNA, CORO7, IER2, SHF, CAMK2B, SPRY4, KCNAB1, LRCH1, MAML3, PROX1, CCDC102A, VAV2, DDC, CLPB, KDM6B, ZNF462, CBFA2T2, AFAP1, GSE1, SMAD7, WDTC1, KCNH2, AQP6, PHOX2B, TCF4, MAGEF1, ARHGAP31, CSPG4, ISL1, PDE4B, TH, RAI1, HSPB1, COPZ1, EPAS1, UBE2D4, SH2D6, PRRT4, IGF2BP3, ZBTB7C, AMPD2

Column: 41419_2022_5314_MOESM5_ESM.xlsx-Tet-_SEs-Unnamed_9
Caption: marked by extensive stretches of H3K27ac and these SEs are frequently dysregulated in cancer [4**5**]  Table S5
Genes (275): OTULINL, TH, PLCB3, DBH, PAQR6, RGS5, SKIDA1, KCNH2, AQP6, ADAMTS4, TUBG2, BCL9L, PKD1, ZBTB7C, ADGRB2, PHOX2B, ABHD5, SIX3, KIF26A, HHAT, IER5, STARD4, SHF, MAB21L1, MTCL1, TSPAN18, CIROZ, HDGF, MXRA7, CCDC190, CDC42EP4, PHOX2A, CASZ1, CTBP2, CROCC, TTYH3, SOX4, RCOR2, ZFHX3, BCOR, PRRT4, MGST2, CHGA, NFIB, CIC, CYB561, CALM2, UBE2D4, PPIF, KDM6B, IL17RD, FSCN1, LYN, KLF7, CDK5RAP3, IQSEC1, ECE1, PLEKHG5, IGLL1, RFLNA, YKT6, STRA8, CSPG4, RALGDS, PRLHR, PLS3, SLC29A1, NCOR2, GNG8, PPP2R5C, SLC39A14, RARA, IRS2, CRIP2, LMBR1, RANBP3, SDCCAG8, RAI1, FAM163A, TMEM229A, DCLK1, MAGEF1, CDON, KRT80, LRCH1, TTC8, TUB, KRTAP19-8, NDFIP1, MCTS2, EML4, WDR25, BFSP2, MRPS23, SSBP3, BUD13, UNC5B, RIMBP2, CACNG4, CDK6, ISL1, CHD9, ICA1, SPRY4, POPDC2, CNKSR3, FAM20B, MXRA8, RBFOX2, ZNF462, SEMA3F, CCND1, PLEKHA6, TNRC18, IRF2BP2, LYL1, TBX2, BEGAIN, DOK4, GAB2, SLC6A2, PRIMA1, ID3, ELN, MACROD1, DDC, ZNF469, MTSS2, IGSF9B, PRKCH, ITGA9, NCS1, MSI2, HAND2, COLEC11, LSP1, RAP1GAP2, PROX1, HDAC9, AMPD2, LRP5, PPP1R12B, PMFBP1, HSPB1, RARG, ZCCHC14, IRF2BPL, CXXC5, PARP8, TWIST1, NR2F1, SCHIP1, RPH3A, GPR22, TMEM201, FLRT1, PLEKHA2, EBLN2, RBP1, VAV2, PDGFRB, SAMD4A, TOB1, PTK7, NEU4, TBC1D24, PCDHGC5, SACK1D, ZMIZ1, ITPR1, SHISA3, TCF4, TMEM222, TMEM100, EEIG1, KRT19, CHRNB4, HAND1, H2AC6, H3C8, C11orf96, UNC5C, SATB1, ZC3H4, BOC, MAB21L2, CISD3, USH2A, FAM163B, JUNB, PRCD, MRPL23, TMOD1, KCNAB1, TMEM33, IGF2BP3, LRRTM2, AFAP1, SREBF1, LMO1, ARVCF, EPAS1, EGFR, C1QTNF3, ZNF423, ARHGAP31, MCFD2, GSE1, PDE4B, XXYLT1, PTPRU, ITM2C, MFAP4, FASN, CBFA2T2, RPS24, DKK3, CACNG1, DAND5, ASIC4, MGAT5B, GATA3, CCDC33, VASN, INSM2, KCNQ2, NEBL, CYTH1, ACTR3B, SNAI1, REEP3, TMEM115, CEP44, SMAD7, MAT2A, ZNF608, RTL5, NOL4L, CLIP4, PLCH2, LSM4, LMX1B, DNAJB8, ADORA2A, UBE2U, C9orf50, RAMP1, FBXW8, MEIS2, DNAJB12, DDX18, SH2D6, DUSP6, THAP2, TFAP2B, EMILIN1, NARS2, ZNF704, IER2, LMNA, SSUH2, CORO6, MAD1L1, LRGUK, GPR84, NOD1, TIMP2, S100A11, SCOC, TRIM8, CRCP, KIAA1614, CLPB, MED15, ADGRA2

Column: 41419_2022_5314_MOESM5_ESM.xlsx-Tet__SEs-Unnamed_7
Caption: marked by extensive stretches of H3K27ac and these SEs are frequently dysregulated in cancer [4**5**]  Table S5
Genes (163): ACTN1, RAP1GAP2, LTBP2, RGS5, WDTC1, LRFN2, STRA6, MVB12B, SYNPO, CCDC102A, TENM4, TGM2, BCOR, GPAT4, KCNH2, ECE1, CHD9, NFIX, TMEM201, PPP1R16B, ZMYND8, FANCC, MXRA7, CTIF, FBXW8, LSP1, ARHGEF10L, SLIT3, SYT7, MAML3, MEIS2, TBCD, CLPB, SIL1, GATA4, MSI2, LMNA, KALRN, MRPS23, GDPD5, PCBP3, LMO1, DCAF5, SYT2, IRF2BPL, SSBP3, EEIG1, DKK3, KIRREL3, RAMP1, SH2D6, ARK2C, TNS1, MACROD1, RANBP3, HDGF, TTC28, UNC5C, MVK, IGSF9B, IRF2BP2, VIPR2, FAM163A, C14orf132, CIC, PLXNA2, UNC5B, IQSEC1, ADRA2B, ZBTB7C, IL17RD, ASAP2, PRPH, PPP2R5C, MED15, ARHGEF17, HPCAL1, EEFSEC, RPS6KA2, PLEKHA6, CTBP2, ARVCF, SLC6A2, IGF2BP3, MYT1, HTRA3, BLK, CAMK2B, ISL1, ADGRA2, PGBD5, PLEKHG5, FAIM2, DNAJB12, WDR25, SH3TC2, MAD1L1, LRP8, TH, TWIST1, CACNA2D2, KRT19, NOL4L, ZFHX3, MANBAL, DDC, TBX4, RGS3, RALGDS, DNMT3A, LPIN1, KIAA1614, CDK5RAP3, PRIMA1, XYLT1, CCDC85C, SPRY4, MKNK2, BDH1, TSPAN9, TFAP2B, SEMA4D, CYB5A, PLXNA4, ZMIZ1, PRRT4, VAV2, CORO2A, TSPAN18, PLEKHA2, CAMTA1, COLEC11, HECW1, SRC, GPR20, KRT80, ALK, IGFBP2, PHOX2B, GMPPA, TRIO, FAM53B, EGFR, NMNAT3, RARA, LSM4, GSE1, SH3PXD2A, MRPL23, EPAS1, CMIP, CORO7, SMG6, CCDC33, AQP6, GALNT18, SPRED2, SYN3, RARG, RPH3A, CCDC57, CXXC5, YPEL2

Column: 41419_2022_5314_MOESM5_ESM.xlsx-Tet__SEs-Unnamed_9
Caption: marked by extensive stretches of H3K27ac and these SEs are frequently dysregulated in cancer [4**5**]  Table S5
Genes (261): MAB21L2, RANBP3, FAM53B, FBXW8, ISL1, KRT80, MGAT5B, CDON, CHRNB4, SH2D6, SPRED2, CROCC, LMO1, ST3GAL4, TH, PLEKHA2, CYB561, ECEL1, TMEM201, ARVCF, GALNT18, DKK3, CTIF, YKT6, XYLT1, CDC42EP4, MGST2, IQSEC1, TMEM33, MKNK2, MRPS23, HOOK2, FAM163A, USP42, IGF2BP3, ZMYND8, HTRA3, SECISBP2, VAV2, CAMTA1, ZNF469, CACNA2D2, TBX2, PCBP3, SETD1B, SMAD2, PAQR6, NMNAT3, CISD3, LMNA, ADRA2B, MYT1L, PTPN7, SRC, MTSS2, FAM222A, FIGNL1, RALGDS, SYN3, CDK5RAP3, MXRA7, TGM2, ZMIZ1, SACK1D, CHGA, LMX1B, ID2, LANCL2, LSM4, PARP8, EIPR1, NEIL2, TMEM222, CCDC190, ARK2C, KCNJ12, RAP1GAP2, MRPL23, MEIS2, CMIP, LRRC10B, CORO7, FAM167A, EBLN2, MAD1L1, TCF7, AQP6, EEIG1, LRRTM2, SYT2, PHOX2A, RGS5, RIMBP2, ASIC4, IRF2BPL, HAAO, MYT1, ULK3, ARHGEF17, BDH1, PISD, SERF1A, MRPS22, HSPB1, RAMP1, PRIMA1, TFAP2B, GARIN4, WDR25, CRIP2, APCDD1L, DUSP7, RET, ZNF750, DNAJB12, KCNG1, BCOR, TNRC18, CCDC167, IGSF9B, PRRT4, ELAVL4, HDGF, LTBP2, NARS2, PCDH1, RARG, NKX6-3, ADGRA2, CTBP2, OTULINL, LSP1, PLEKHG5, KIAA1614, VIPR2, MVK, EPAS1, CHRNA3, HPCAL1, MSI2, TRIM8, FASN, SYNPO, RARA, ACTN1, IGLL1, IRF2BP2, MRPL14, DNAJB8, NOL4L, CCDC85C, TWIST1, SSBP3, CLIP4, EEF2KMT, DDC, GSE1, PPP2R5C, RPS24, PPP1R12B, RPH3A, CIC, EGFR, CHD9, PLXNA2, RBFOX1, CORO2A, KRT19, YPEL2, KALRN, CALM2, TSPAN18, ASAP2, C14orf132, PLEKHA6, IGFBP2, RUFY4, BEGAIN, CEP44, OMP, IL17RD, PPP1R13B, TMEM115, NDFIP1, SCHIP1, KCNK9, CLPB, DRD2, RCOR2, FLRT1, CRABP2, C9orf50, LPIN1, TOB1, TSPAN9, PYGB, SPRY4, GPR20, SLC6A2, PHOX2B, MMAB, MMP28, PLS3, ELFN1, LYL1, UNC5C, LRP8, HAND1, NR2F1, RGS3, COLEC11, UNC5B, CCDC33, HIC1, PTPRU, ANTXRL, CXXC5, NEURL1, FMOD, TBC1D24, GATA3, STRA8, SH3PXD2A, SMAD7, DOK4, STK17A, PTGIR, TTC8, ABHD5, STRA6, PEAR1, SAMD14, PRPH, ADAMTS4, TBX4, KCNH2, CASZ1, ADORA2A, BOD1, SH3TC2, MCFD2, ECE1, MED15, DNMT3A, KLHL35, CYB5A, PRCD, ISLR2, MAB21L1, PLXNA4, ZFHX3, C11orf96, BLK, PGBD5, HAND2, TNS1, ACTL8, SHF, HS6ST1, C1QTNF3, FAIM2

Column: 41419_2022_5314_MOESM5_ESM.xlsx-Tet-_vs_Tet__SEs-Table_S5_The_effect_of_CASZ1b_on_the_establishment_of_super-enhancers_in_SY5Y_cells
Caption: marked by extensive stretches of H3K27ac and these SEs are frequently dysregulated in cancer [4**5**]  Table S5
Genes (129): KCNQ2, TUB, LRCH1, HDAC9, ELN, UBE2D4, GPR22, KDM6B, PMFBP1, PROX1, ZBTB7C, CACNG1, CIROZ, KCNAB1, LYN, ADGRB2, INSM2, BFSP2, SKIDA1, LMBR1, ID3, STARD4, RAI1, ITM2C, MACROD1, MAT2A, GPR84, PDGFRB, POPDC2, CBFA2T2, SEMA3F, DBH, SNAI1, SDCCAG8, PLCB3, ZNF423, PKD1, PRKCH, ZNF608, GNG8, FAM20B, KRTAP19-8, LRGUK, CDK6, ZC3H4, PCDHGC5, PTK7, REEP3, VASN, ACTR3B, THAP2, RBFOX2, TMOD1, XXYLT1, BOC, LRP5, DUSP6, KLF7, NCS1, IER5, CNKSR3, NCOR2, DAND5, SATB1, MAGEF1, CYTH1, FAM163B, SOX4, TTYH3, AMPD2, H3C8, ZNF704, ARHGAP31, NEU4, IER2, ITGA9, MTCL1, SLC39A14, SREBF1, IRS2, RBP1, NEBL, RFLNA, MFAP4, ICA1, TMEM100, PDE4B, TMEM229A, JUNB, USH2A, SAMD4A, MCTS2, SSUH2, ZNF462, SHISA3, NOD1, EML4, EMILIN1, CORO6, SLC29A1, PPIF, SCOC, MXRA8, ZCCHC14, PLCH2, RTL5, S100A11, HHAT, ITPR1, CRCP, PRLHR, TCF4, CCND1, KIF26A, BUD13, NFIB, CSPG4, UBE2U, FSCN1, TUBG2, DCLK1, SIX3, TIMP2, BCL9L, AFAP1, CACNG4, H2AC6, DDX18, GAB2

Column: 41419_2022_5314_MOESM5_ESM.xlsx-Tet-_vs_Tet__SEs-Unnamed_1
Caption: marked by extensive stretches of H3K27ac and these SEs are frequently dysregulated in cancer [4**5**]  Table S5
Genes (115): MRPS22, GPR20, EIPR1, SRC, CYB5A, YPEL2, ISLR2, NKX6-3, ZNF750, IGFBP2, KCNJ12, CHRNA3, ZMYND8, SYN3, HAAO, GARIN4, SYT2, MKNK2, RGS3, DNMT3A, MYT1L, SETD1B, CORO2A, STRA6, XYLT1, MYT1, ULK3, TGM2, DRD2, FAM167A, NEURL1, CCDC85C, TBX4, FAIM2, NEIL2, SECISBP2, MMP28, BDH1, DUSP7, PTPN7, ACTL8, MMAB, FAM53B, TNS1, CMIP, ADRA2B, OMP, LRP8, ARHGEF17, CAMTA1, FMOD, PCDH1, KLHL35, ST3GAL4, RUFY4, CRABP2, APCDD1L, LRRC10B, CACNA2D2, EEF2KMT, PGBD5, HS6ST1, ASAP2, PPP1R13B, PTGIR, ELFN1, USP42, VIPR2, FAM222A, MRPL14, RET, TCF7, TSPAN9, ID2, PEAR1, FIGNL1, PLXNA4, SH3TC2, ELAVL4, CORO7, PISD, LTBP2, PRPH, PCBP3, PLXNA2, MVK, ECEL1, C14orf132, HIC1, KCNG1, HTRA3, NMNAT3, BLK, SH3PXD2A, PYGB, CCDC167, KALRN, SAMD14, CTIF, GALNT18, ARK2C, STK17A, SYNPO, SERF1A, SMAD2, LANCL2, ACTN1, HPCAL1, RBFOX1, HOOK2, SPRED2, ANTXRL, LPIN1, KCNK9, BOD1

Column: 41419_2022_5314_MOESM5_ESM.xlsx-Tet-_vs_Tet__SEs-Unnamed_2
Caption: marked by extensive stretches of H3K27ac and these SEs are frequently dysregulated in cancer [4**5**]  Table S5
Genes (147): PRIMA1, C11orf96, DKK3, CDON, KRT19, MXRA7, DNAJB8, CEP44, PHOX2B, CASZ1, TRIM8, RANBP3, DNAJB12, ISL1, PRCD, TH, PLEKHG5, MRPL23, CCDC33, ADORA2A, FLRT1, MED15, CISD3, IRF2BP2, ZMIZ1, MAD1L1, RAMP1, RAP1GAP2, TWIST1, FAM163A, TMEM222, PRRT4, IRF2BPL, IGF2BP3, GATA3, ADGRA2, MGAT5B, EPAS1, RARA, BCOR, TBC1D24, HAND2, HAND1, CLIP4, SSBP3, RGS5, IGLL1, CHRNB4, ABHD5, RIMBP2, ARVCF, HDGF, CALM2, TOB1, CDK5RAP3, OTULINL, RCOR2, CIC, PAQR6, TMEM201, FBXW8, RARG, WDR25, PLS3, DDC, NDFIP1, COLEC11, C9orf50, TMEM33, TBX2, CDC42EP4, STRA8, SCHIP1, TNRC18, CHGA, SEPTIN9, PARP8, NOL4L, ASIC4, SACK1D, SPRY4, SH2D6, AQP6, TTC8, KIAA1614, CYB561, LMO1, EGFR, ZFHX3, UNC5C, CHD9, MRPS23, PPP1R12B, MSI2, GSE1, HSPB1, ZNF469, FASN, LSP1, PPP2R5C, RPH3A, YKT6, SHF, MCFD2, VAV2, KRT80, CTBP2, RALGDS, IGSF9B, TSPAN18, PLEKHA6, LMX1B, PTPRU, MAB21L1, NR2F1, EBLN2, CXXC5, TFAP2B, MEIS2, MGST2, PHOX2A, LRRTM2, PLEKHA2, SLC6A2, CCDC190, CRIP2, LSM4, NARS2, LYL1, IQSEC1, CROCC, C1QTNF3, ADAMTS4, TMEM115, DOK4, MAB21L2, IL17RD, RPS24, KCNH2, SMAD7, LMNA, CLPB, BEGAIN, ECE1, UNC5B, MTSS2, EEIG1

Column: 41419_2022_5314_MOESM4_ESM.xlsx-H3K27ac_Up_2-fold-Unnamed_10
Caption: their target genes that may be several to hundred kilobases or even megabases away [**4**]  Table S4
Genes (1162): HS1BP3, ZBTB7C, MMP28, NTPCR, TEX26, MGMT, STRA6, SIL1, WNT3, PKD1L1, CCNY, OAT, ST6GAL1, BPGM, FARS2, BCAN, RYR3, PODXL, SDC2, PEAR1, TENM2, MID1, BMPER, VRK2, CENPA, ALX4, EDEM1, FAM171B, SECISBP2, DRGX, RHOH, COL6A5, KLHDC8A, PTPRJ, ADORA1, SRSF5, CAMTA1, GALNT18, CDC50B, CLIP4, GALNT2, MIS18A, UGGT1, ZFAND3, DAPK2, TSEN2, HEG1, PRELP, AFAP1L1, FAM171A1, DMRTB1, TMCC3, DLX6, SPATA31D1, RBM20, ARSI, MMAB, DCAKD, SEPTIN10, PIGG, CORO1A, SH3PXD2A, PKDCC, TSPAN9, SCN5A, BEND5, GLIS1, BDKRB1, EFR3A, STK10, VSTM5, ACTBL2, SELENOK, SLC38A9, RFC3, GPAT2, CHIC2, SPATA31E1, MED10, GRM4, COL13A1, ALPP, LIF, ATG16L1, C4orf33, ID4, ARHGAP22, WWOX, METRNL, PRLHR, POU3F2, ZNF354A, TBC1D2, TNP1, JMJD1C, ACVRL1, ZNF486, SSBP3, CEBPD, ANP32A, RPP25, KLHL24, SSH2, IGFBP2, SMAD2, MEX3B, PPP2R2B, UPK3BL1, TECRL, TTC39A, ZMIZ1, INO80C, MCF2L2, CKMT2, BCDIN3D, KDM6A, DEFB132, EED, FAM76B, TLE1, C1QL3, MYRIP, SPATA22, CDC42BPG, FDX1, TMCC2, CHRM1, ECE1, GYPC, PODN, DCLK3, CMIP, C10orf71, PPM1L, DRD2, NOD2, DENND3, SORL1, LACTB, ACSS2, NTRK2, ZNF780A, SYT15B, NBAS, ASAP2, PAQR7, TDRD15, TYRO3, ZNF596, ARK2N, SPOCK1, SOX14, BCL7A, RCSD1, NUDT16L1, CORO2B, VAPB, GAS2, PPP1R12B, CTTNBP2, CLDN23, ABR, FGD5, KCNJ11, MCM10, CD40LG, GDAP1, C14orf132, OTUD7A, ISCA2, SFRP1, ICOS, SH3GL2, SRC, TFCP2L1, ANKEF1, ADRA2C, PLAC8, TULP3, DNAJC1, TNS1, HTRA1, ARHGAP23, LOXL4, ADGRF3, STEAP1B, SLC22A4, TMTC2, PCSK1, RETREG1, ADAM18, EHD3, CAMK2B, PFKP, DAAM1, MYLK2, KCNN3, CSNK2A3, VIPR1, TOM1L2, RUFY4, ALPI, ELAVL4, ABHD12, NR4A3, UPP2, ANKRD23, PPM1M, HSPA9, HSPBAP1, TTC12, TMEM119, IP6K3, MAPKAP1, CD180, RBM44, CAPRIN1, STUM, PM20D1, AKR1B1, LRRC55, CILP2, TRIM32, NRG1, TOR3A, PCBD1, TAS2R46, PIM1, RPUSD4, HTRA3, SVIL, FAM167A, DLK1, CPLX2, DTX1, RAB12, ARSB, ARL4D, TUBG1, MLLT1, GABRG3, CST7, SLIT3, PDCD1LG2, SLC1A7, GRIK2, IBA57, ADAMTS12, WFS1, IGFBP5, COX4I2, TRPA1, CXCL12, CHST3, ERRFI1, ZBTB17, OPCML, MAST4, SHISA5, PROCR, IGSF3, ATOH1, CEP192, ITGA4, LDLRAD4, GEM, XYLT1, TMEM220, NGF, MREG, DNAJA2, FANCA, ALS2CL, EID3, RFTN1, CRABP1, PRMT2, CYB5A, FGF1, TJAP1, ORC6, FGL2, CHST15, RASEF, FOXC1, ZFP36L1, TEX10, SCARB1, SNX11, FRMD3, MSRA, EXOG, MYBPH, C11orf21, CRTC1, RACGAP1, NPFFR1, LSS, CREB5, PYGB, RASD2, DPP6, ADAMTS17, RUBCNL, IGFBP3, TEX44, AIG1, CPEB4, DNAJB9, RAB3GAP2, TNR, HEYL, CHRNA3, TBX4, LPCAT2, ORM2, SDK1, RPA1, DEFB136, CDH11, TPM1, NAV2, TTC29, AIRIM, JAKMIP1, CNTLN, RGPD5, MYLK, ARHGEF28, PAQR6, NRSN1, CD3D, BEGAIN, CACUL1, TNS3, GAS1, ALG2, DAB2IP, HTD2, NES, NDFIP1, FLT1, PRSS23, GFRA2, LCP1, KCNK6, CHM, SKIC8, ANKS1B, SPIN1, ST6GALNAC3, CDK5RAP3, CXorf65, PRLR, ATP6AP2, COL22A1, FYN, TCOF1, SPIN4, DYNC1I1, MRPL46, RNASE7, FAM184A, LPIN2, FBXW10B, DTNA, NARS2, KLF5, INSC, GARIN4, FAM219A, NIPSNAP3B, HEPHL1, ITPR2, ARL15, NCK2, TRIL, ARHGAP1, SPNS2, BDNF, AIF1L, NRG2, SEC31B, CEP164, EBP, SERGEF, ESYT3, ULK3, PGBD5, SPATA12, ARHGEF9, SH2D3C, ZXDC, MRPS33, APCDD1L, CNTFR, SYNRG, AKAP1, PCDH7, ABLIM2, SH3RF3, ARHGAP24, CEP350, CDH22, TMEM238L, DPF3, CSF1, ROBO2, ALDH1B1, CHAT, CHGA, CHSY1, OSBPL11, LOXHD1, ELMO1, LINGO1, ATP5MJ, DMRTA2, RNF8, DYSF, PPFIBP2, PRSS56, ARHGEF10, RIMBP2, KCNG1, ANO6, ATP2B4, HSF2, MB, GDPD5, FAIM2, AGAP1, HSPA4, EVL, RIN2, FNDC3A, APOL6, ZC3H12C, AKAP7, ADARB1, ARK2C, CCDC182, KDM4C, PARP1, TRPV2, MARCHF11, GAPVD1, VSTM2A, ASIP, MRPL17, CLEC3B, PLXNA2, SH3BGR, SPSB4, ARAP1, CD5, ISM1, SH3BP5, REEP1, DOK7, KCNMA1, TGM2, ZCCHC9, JAZF1, IL9R, MCRS1, LPIN1, MTHFD1L, KRABD3, FGD2, CDK5RAP2, GFAP, CDHR3, FAM222A, ADAMTS15, ITPK1, C11orf96, CSRNP1, SYN2, LRRC63, RHOBTB1, RNF6, MXRA7, KCNH6, PTPN20, APOB, KCNK9, GLT8D2, FMO1, SIPA1L3, CYB5R2, MXI1, GSG1L, WWC1, SH2D4B, RPL37A, NTM, KCNF1, FAM241B, KCNK17, BOD1, MAT2B, ZMYND8, LAMB3, HAS2, KCNJ12, AK5, WDR5, DAP, SYPL1, NCAPG2, ETS1, EZR, PRDM5, MINDY4, GRK5, LYPD2, CNTN1, PLEKHO2, ZFHX3, LPAR5, ASCL5, SIAH3, GDF10, CMKLR1, MGAT4A, TMOD2, UNC5B, VIPR2, JCAD, CYTH3, FZD7, ATP8A1, SLCO4C1, NR0B2, CAPN5, GVQW3, ANO10, CBLB, MOK, NAB1, WNT2, HHAT, CCDC88C, GPR176, RELN, GPATCH2, MCC, OPTC, ANGPTL2, PSMG1, TMEM45B, SLC25A4, SERPINB9, FABP6, ADRB2, SMIM24, LRFN2, HAAO, PLEKHA6, WLS, TRABD2B, HK1, SCN10A, POMGNT2, HACE1, CD160, AUTS2, GPR151, DOCK4, CHST11, GCOM1, NALF2, PLEKHA7, CHMP1A, PANK1, KLF13, ETV5, LMOD2, MAP1B, SLC9A1, RAB37, CDH1, PARD3B, IRF1, PSEN2, NGFR, NEDD1, RASGRF1, MAP10, ZNF214, KRTAP10-12, SULF2, PRXL2A, SH3RF2, IREB2, TNFRSF21, NMNAT3, PPIF, FGF19, HAPSTR1, SGCD, ZNF354C, GPR61, SLC13A2, GMDS, EGLN3, NEK6, HS6ST1, CAPN3, PFKFB3, PNOC, MED30, MYO3B, ADCK1, EAF1, JARID2, QSOX1, SLC25A37, GPR20, BCAR3, MVK, LZTS1, SERPINE1, CDX1, MKRN1, VSIG8, SLC37A1, PPP1R2B, CRACR2A, RAPGEF3, EVPL, RAC2, AGTPBP1, SMCO4, CPA1, CMSS1, SCG3, NPC1L1, GALNT17, GATB, GADD45A, ENHO, HIVEP2, MAD1L1, NNMT, PDCD2, PLD6, SIAH2, DCP2, PPARGC1B, MEGF11, SLC35F6, SLC5A11, LRRC32, SLC23A2, SYT2, LSM14A, VEGFA, AFAP1L2, PCBP3, THADA, MRGPRX2, CD34, COL6A6, CHST1, C7orf33, AMBP, CDC14A, RBP3, ZNF862, CCT6B, TPBGL, CNNM3, SOAT2, CD164, DISC1, MICAL2, PTGIS, SMAD3, HACD4, EDEM2, ETS2, SIKE1, MARK1, UROD, SMIM21, IFT52, CCDC85C, SNX9, SLC25A1, ARL13A, TMEM237, SH3D19, PTPRO, RGS7, MOGAT2, C1QL1, ATP6V1B2, RGS4, CHRNA9, TBATA, SYN3, BACH2, DLGAP4, IQCF6, FMOD, COMMD9, FANCC, RPS7, SLC18A2, KCNK16, FAT2, AMPD3, ACTL8, SLC25A33, DISP1, FAM162A, VSTM2L, TRIM8, FBXW11, MRPS22, NDUFA11, SLCO2B1, WDR25, DERA, ACER2, ABCC6, SUCO, ARRB1, C10orf105, CDCP1, RGS5, NOL4L, DNASE1, CDK15, THOC1, TMEM120A, HCLS1, APOA1, ADARB2, INPP4A, MBNL2, PRSS3, CDC14B, FSTL4, ANKRD28, RSPO1, RANBP3, LDHD, SIRPA, TBX3, SRRM3, SRCIN1, NEDD9, THY1, XAGE5, EPB41L4B, CTTN, NXPE4, EDN2, WIPF1, TIMP3, ATG10, RGS3, ENTPD6, AP3M1, TAFA4, CLSTN2, SACK1A, EML6, TSN, MAMDC2, NANOS1, KLHL29, CTNNB1, HIVEP3, COL24A1, FRMD1, ZNF92, PAK1, LRRC2, CD40, KCTD15, CCDC33, HELT, ADRA2B, THSD7B, PDE2A, DCUN1D2, LRRC4, SGK2, PPP2R1B, WNT9B, HSPA12A, UNC93A, OR4F21, PRKCE, TACC2, CTNNA2, EBF3, TMPRSS4, KLF11, FHIT, NRXN3, UGP2, MGST2, LEMD1, LHFPL2, PIK3C2B, ST14, CD82, CNTNAP5, EPAS1, OCA2, EPHA8, COL2A1, NKX6-3, INSM1, PKP1, TP53I11, P4HA2, TRAF3IP2, BATF3, ROBO3, EPS15L1, TOX2, FAM194C, SUGP1, KAZN, GPR37L1, EDAR, ACOXL, PRAG1, NAA11, IFI27, UBE2T, DGKG, TMEM17, PRDM10, EIF4EBP3, DDC, ENDOV, RPH3A, NDRG1, C14orf180, IRX5, MGAT5, COLQ, CRB1, SCARA3, IFT57, KCNC4, KCTD16, GASK1A, TXK, SEMA5B, NID2, CAMK1G, CORO2A, SYNPO, NCOA5, FOXO1, TAS2R20, CNTN2, ZNF423, IFT81, SH2B3, MAP2K3, HUNK, CORO7, CELSR1, ST3GAL4, AGK, MNAT1, CDRT15L2, DLG1, BARHL1, ANK1, DLG5, CTIF, FOXK1, MPZL1, STAC, LTBP2, RYR2, RASGRF2, CCDC190, LHCGR, OR10A5, GGTA1, MDGA1, DAAM2, DICER1, TUBA3E, NUDT1, P2RY6, SPDYE1, CYP26B1, PTP4A3, UBL4B, DSCAML1, SLC22A8, PLEKHM3, ARL4C, PYCR2, CHST2, SPON2, UBASH3B, S100A3, HPCAL1, CNIH3, SPTBN1, LOC124906010, RBM19, ACSL6, C1orf115, KCNK3, DDX41, ZFP90, CX3CL1, ALG1L2, ZNHIT3, NCAM1, CCDC160, WDR20, CRB2, FGF9, S100A2, ATPAF2, MLN, DUSP4, ADGRF1, FRS3, PTH2, TRAK1, CAPN13, SMAD7, EP400, SNX22, SMOC2, PXDN, TOM1L1, MPHOSPH10, PTPN2, AQP9, NCKAP5, TMTC1, FGFR2, ATXN7L1, MFNG, PLXNA4, AMIGO1, AMDHD1, ACTN1, ENOX1, TSPAN15, GRAMD1B, CCNJL, SLC6A5, TTL, C6orf118, CPNE5, ATP5MC3, TUT7, ACTR3B, CTNND1, LRRC71, PRR7, SMIM29, STYXL1, XYLB, ACOT11, ZMIZ2, ST3GAL1, ARHGAP12, TMPRSS5, LHX8, SHB, SLC35C1, SDC1, EIPR1, RDH14, SLC52A3, CPZ, RGPD6, POLL, TBL1X, CCDC185, LRMDA, CALM2, PCARE, CLINT1, GAP43, WDR70, LBR, MLXIP, LONRF2, PDGFRL, C8orf33, ITPR3, TASL, KLHL6, TPGS2, MAGEF1, KALRN, FOXN3, ATAD2B, ASIC2, NRP2, DCSTAMP, ERBB4, HHIPL2, SLCO2A1, MRPS23, NHEJ1, OTOS, ADAP1, DPYSL2, COLEC12, SLC6A2, SEPTIN9, PPFIA4, SLC44A5, HTR3B, SPPL2C, ABCC8, FGF2, VWF, B4GALT5, KCNIP1, GPRC5C, LIMK2, LRRC18, NSG2, TNNI1, TRAM2, MYBL2, FAM3C, RARS1, RGS9, CMTR1, NGB, SLC7A1, CSF1R, UBE3B, COL28A1, SEC61G, PRTG, ANKRD30A, TMEM106C, TP53AIP1, HOPX, PANX1, OLFML2A, MSX2, MED9, CHD1, PLXDC1, RALY, SLC2A8, PHACTR3, NAV1, BDKRB2, KLHL3, VWA5B1, SYT7, ALK, RANBP2, TIAM1, NRN1, ABTB3, PSD2, FAM193B, FHOD3, C1QC, ABLIM3, TFAP2B, SMG6, IGSF5, CELF4, BRD7, PIK3C3, SPMIP6, PRKAG2, SELENON, PCDH1, PDZRN3, TMEM229B, ZFPM1, KIAA1217, TCF7, FSHR, ADGRD1, CCBE1, PURG, SCG2, GABRP, DTNBP1, PLD2, STK35, AQP6, FBXO38, NUPR2, NHSL2, TRIB1, MAPK9, SYNDIG1, CNKSR2, PIK3R3, GPAT3, NAALADL2, NEDD4L, C8B, SLC51B, RET, TRAPPC8, NABP1, CCDC102A, ARMH3, ABCA4, CLDN19, CACNA2D3, OLFM4, COX7A2L, THSD7A, AIRE, CLMN, B3GALT5, SPRED2, EEPD1, HTR4, HTR3A, ETV3, DISP3, IQSEC1, S100A7, HS3ST2, CMPK2, LEFTY2, ODAD4, PSAT1, CCDC167, MYLK3, MRO, TRIML2, CFAP221, ABCC3, OMP, GRIA3, CFAP20DC, FAM53A, SOX6, HTATIP2, RRM2, CPNE2, DCTN6, TBC1D5, KRT19, LHPP, TLX3, PDIA5

Column: 41419_2022_5314_MOESM4_ESM.xlsx-H3K27ac_Up_2-fold-Unnamed_11
Caption: their target genes that may be several to hundred kilobases or even megabases away [**4**]  Table S4
Genes (1164): OMP, AQP9, DCUN1D2, MYBPH, CPLX2, PM20D1, CCDC167, RPH3A, HS3ST2, HAAO, ERBB4, LZTS1, TCOF1, MAPKAP1, FAT2, EBF3, DDX41, ABCA4, ADGRF1, AKR1B1, MLN, PANK1, GABRG3, ST3GAL1, NARS2, PLEKHO2, CDC14A, ZNF486, DLG5, PLAC8, TBX3, NAALADL2, MTHFD1L, KIAA1217, SMIM29, ARSB, FGL2, DNAJC1, THSD7B, NGFR, HK1, RNF6, CMSS1, MGAT4A, SIPA1L3, SLC13A2, AMPD3, FRMD3, CTNND1, EHD3, SRRM3, NHEJ1, C10orf105, CD164, MYBL2, MPZL1, PANX1, NEK6, MINDY4, CHRNA3, MCRS1, MAST4, AGK, MREG, ADARB1, PRTG, ADORA1, ALPI, EEPD1, ZMYND8, RUFY4, COX7A2L, ARHGEF10, PFKP, TNR, ATP6AP2, ELAVL4, ITGA4, STK35, EVPL, CPA1, DDC, EFR3A, ISM1, FOXC1, SMG6, ZNF214, IGFBP3, ATPAF2, LINGO1, PLXNA2, JCAD, MCC, TMEM220, TOR3A, TRIL, DLX6, COL22A1, FOXO1, CCT6B, ROBO2, GRAMD1B, RAB12, SPDYE1, OLFM4, LHPP, SRCIN1, LPAR5, VSTM2L, RPL37A, CXorf65, CACNA2D3, WNT9B, SLC1A7, PGBD5, PEAR1, ZFP90, MYLK2, CNTLN, CMKLR1, SLCO2B1, RBM44, RASEF, LSS, C1QC, WDR5, DAP, ANKEF1, TUBA3E, PRSS23, C1orf115, TAFA4, ACOT11, NSG2, C1QL3, CEP350, IRX5, FRMD1, SMN1, CDC42BPG, MRO, RGS3, MMP28, UPP2, ST3GAL4, EDEM2, KDM6A, BEGAIN, PPP2R2B, SMAD3, TECRL, MAGEF1, FAM167A, MED10, FLT1, PIGG, GRM4, CELSR1, PDCD1LG2, RPUSD4, RARS1, RBM19, PODXL, CD180, ARHGAP1, EDAR, TNP1, GPAT3, TEX26, FABP6, MRPS33, HSPBAP1, SPATA12, NES, FOXN3, SMAD7, SEC31B, EAF1, PKD1L1, TCF7, FGD2, CCBE1, NNMT, SH3RF3, ST14, GFRA2, CEBPD, DYSF, SYT7, CCNY, SIAH2, APOB, ARHGEF9, DAPK2, MDGA1, CHD1, UPK3BL1, CD3D, SPTBN1, AFAP1L2, PDCD2, DRD2, MEX3B, C1QL1, CTNNB1, RGS7, OTUD7A, TRIM8, ACTR3B, NRG2, VRK2, CCNJL, MSX2, NIPSNAP3B, CHMP1A, RGS4, MNAT1, SH2D3C, PDGFRL, HACE1, CDRT15L2, CX3CL1, STUM, BCDIN3D, ADAM18, SPATA22, HS1BP3, SLC7A1, ZNF423, ACTN1, TBC1D5, SLC25A1, GLT8D2, DOCK4, THSD7A, ASCL5, FYN, TBC1D2, HSPA12A, DMRTA2, COL24A1, ABCC8, COX4I2, ARRB1, KLHL24, HIVEP2, KRT19, CYTH3, C7orf33, ALS2CL, SOAT2, SMIM24, NEDD4L, TPM1, ROBO3, SSH2, CLDN19, KLHL29, RGPD5, FAM162A, SH3D19, NHSL2, CDK5RAP3, CACUL1, EED, SMAD2, SH2B3, IGSF3, RANBP3, BMPER, NCAM1, IGSF5, GRIA3, CMTR1, FAM219A, MYLK3, LONRF2, MRPS23, GATB, ST6GAL1, AIRIM, SH3PXD2A, MCM10, OPCML, TYRO3, SDC2, CAPN3, EID3, INPP4A, ADAMTS12, RBM20, NCOA5, KCNK3, DLK1, OR10A5, VSTM2A, FRS3, CHGA, SRSF5, ADCK1, TACC2, CELF4, FGF1, PSEN2, MXRA7, MID1, GADD45A, PLXNA4, NDUFA11, SH3RF2, LPIN2, SLC18A2, DISC1, VSTM5, NRSN1, NALF2, EPHA8, SOX6, UNC93A, RUBCNL, RPA1, RELN, ORC6, LSM14A, CLEC3B, BDNF, TSN, CXCL12, GPR151, DAAM2, CSF1, CRB2, CTIF, MSRA, LRRC71, POU3F2, HS6ST1, APOL6, RIN2, NPFFR1, TMEM229B, MFNG, RSPO1, MED30, MGST2, UGGT1, REEP1, DMRTB1, IBA57, JAZF1, TMEM120A, CKMT2, OSBPL11, ZNF780A, ITPR2, MGAT5, HSPA9, ISCA2, RFTN1, SGK2, CBLB, PLD2, S100A2, ARL13A, IL9R, CDC50B, C4orf33, KCNMA1, GDF10, KCNH6, RRM2, FGF2, MOK, DEFB136, KLHL3, OCA2, SLC22A4, CREB5, TOM1L2, LRFN2, PYCR2, HTR3B, FMOD, SLC9A1, BDKRB2, PDIA5, TBATA, NR4A3, FHOD3, DSCAML1, GABRP, TRAPPC8, C11orf21, SLC25A37, LRRC18, LRRC55, PLXDC1, ABHD12, ARMH3, CDX1, SCN10A, TMEM119, CSNK2A3, TRPV2, XYLB, CDH11, IP6K3, B4GALT5, CDK5RAP2, CD160, CSRNP1, NAV1, EDN2, BARHL1, RHOBTB1, UBE3B, PSD2, PCDH1, HSPA4, MRPS22, ACSS2, AMIGO1, SNX22, GAP43, POMGNT2, ANKS1B, NTM, UGP2, UBL4B, PIK3C2B, CRACR2A, AIG1, ATP5MC3, NR0B2, DNASE1, NDRG1, PRLHR, NAV2, CORO1A, CMIP, GFAP, RIMBP2, VIPR1, DLG1, FAM171B, ADGRF3, FGF19, GALNT18, TASL, RGS9, GRK5, ABR, TMPRSS5, SNX11, TRIB1, AKAP1, NRP2, FAM194C, ATP8A1, CYB5A, FAIM2, IQCF6, ENHO, TJAP1, TP53I11, OTOS, GLIS1, TNS3, MEGF11, BEND5, ANO10, NABP1, NTPCR, PRMT2, FBXW11, SDC1, SEPTIN10, DEFB132, ERRFI1, NAB1, PARP1, KRABD3, ADARB2, KCNK16, SLC25A4, CEP164, TMCC2, MLXIP, ACSL6, ZC3H12C, BCAR3, RACGAP1, CDH22, ALX4, KCNK9, CLIP4, RFC3, SLIT3, TMPRSS4, TSPAN9, NUDT1, TP53AIP1, FDX1, CLDN23, TPBGL, STAC, FBXW10B, GDPD5, NDFIP1, FGD5, CAPN13, HCLS1, LDLRAD4, CCDC102A, LRRC2, LEFTY2, OLFML2A, MAP10, KAZN, SLC2A8, CTNNA2, CST7, MAPK9, HTATIP2, KCTD16, C14orf180, CAMTA1, TDRD15, NPC1L1, EPAS1, RBP3, RYR2, NRN1, LIMK2, LYPD2, CNTN2, SH3GL2, APCDD1L, COLQ, SMIM40, SELENON, WDR70, VWA5B1, PSAT1, CHST15, NRXN3, GVQW3, C8orf33, CPZ, DCP2, TAS2R46, LHFPL2, ATXN7L1, SORL1, ANGPTL2, DICER1, ICOS, ENDOV, CAPRIN1, BCL7A, PNOC, PRXL2A, PDZRN3, RHOH, LPIN1, SLC35F6, MBNL2, S100A7, GEM, CNTNAP5, FAM76B, ARL4D, TBX4, ETV5, LHX8, PRDM10, METRNL, PROCR, ADGRD1, EPS15L1, KCNIP1, MB, SYT2, IREB2, STEAP1B, PCBP3, ZNF354A, ARHGAP23, DYNC1I1, SSBP3, ZNF92, ZCCHC9, ARHGAP12, SHB, CHM, DISP1, ANKRD23, MPHOSPH10, GAS1, MYO3B, DLGAP4, PPARGC1B, TMTC1, ULK3, EP400, SCARB1, SEC61G, RAB3GAP2, TTC39A, MMAB, HTRA3, TLE1, FGFR2, EDEM1, CORO7, SYN3, UBE2T, SCG3, TENM2, PLEKHA7, RCSD1, MKRN1, HTD2, DCTN6, PHACTR3, COMMD9, ITPR3, THY1, SLC35C1, PRELP, CYP26B1, TMEM17, ASIP, SKIC8, COL13A1, TRIML2, DERA, WLS, PYGB, HTR3A, COL6A6, CNIH3, GGTA1, PDE2A, THOC1, RGPD6, DOK7, ZNF596, SH3BP5, GPR176, MAP2K3, PPP1R2B, GPR37L1, ARHGAP22, SPON2, SH3BGR, THADA, VIPR2, RNF8, DTNA, CHST11, AKAP7, LBR, GPAT2, CHRM1, SERPINE1, ATAD2B, HUNK, NMNAT3, MAP1B, BCAN, PRKAG2, NAA11, TPGS2, CMPK2, KLF5, STK10, GDAP1, PIK3R3, CEP192, MRGPRX2, C10orf71, AFAP1L1, NCAPG2, SLC23A2, ANKRD28, DRGX, SVIL, LRMDA, FANCC, ANO6, TAS2R20, B3GALT5, TRAK1, CRABP1, ATP5MJ, FMO1, COL2A1, SACK1A, ACER2, SLC38A9, HTRA1, UBASH3B, SPIN4, PTPN20, TMTC2, PKDCC, KCNG1, SLC52A3, ECE1, CTTN, ZFAND3, HAPSTR1, PRSS56, MAT2B, CNKSR2, KLF11, SPNS2, ALG1L2, DCSTAMP, ODAD4, AMDHD1, GARIN4, FZD7, ARHGAP24, C11orf96, CORO2B, SLC22A8, PCBD1, RASGRF2, SEPTIN9, GSG1L, KLHL6, SYPL1, RASGRF1, ZXDC, SYNRG, CCDC160, KCNK6, DCLK3, HIVEP3, CD5, AIF1L, PTGIS, IGFBP5, ELMO1, SERGEF, ALK, GPRC5C, NKX6-3, EZR, TRAF3IP2, TIMP3, PCDH7, PSMG1, NTRK2, RYR3, ATP2B4, WDR20, TMEM237, DAB2IP, SIAH3, TUBG1, TRABD2B, LEMD1, ABCC3, COLEC12, KRTAP10-12, NID2, CNTN1, LHCGR, TEX10, PTP4A3, VSIG8, TNS1, DTNBP1, NBAS, GYPC, TMEM238L, SELENOK, HTR4, DCAKD, TSPAN15, ARK2C, CD40, DNAJB9, ZMIZ1, CDC14B, CPEB4, OAT, SOX14, MAD1L1, NUDT16L1, RAPGEF3, ANP32A, CAPN5, ASAP2, CDK15, CNTFR, SPATA31D1, CHSY1, KCNC4, SIKE1, ARL15, TIAM1, JMJD1C, IRF1, NGB, CLMN, ATG16L1, CPNE5, AMBP, GMDS, PPM1M, COL6A5, ETV3, GALNT17, ESYT3, SEMA5B, SPRED2, NRG1, RNASE7, TLX3, CDCP1, CSF1R, SHISA5, SCG2, VAPB, FGF9, GAS2, FAM222A, ABLIM2, TMCC3, PLEKHM3, CHRNA9, ARL4C, EGLN3, IGFBP2, SLC6A2, LACTB, LIF, TOX2, PIM1, SH2D4B, LRRC63, MGMT, GAPVD1, ZNF354C, UROD, CNNM3, MRPL17, HSF2, NCK2, SMOC2, SYNPO, TFCP2L1, ATG10, FNDC3A, PARD3B, GCOM1, RAB37, BACH2, CLINT1, SECISBP2, ATP6V1B2, VWF, WFS1, TTL, AGAP1, TOM1L1, ACTL8, PODN, SUCO, ARAP1, XYLT1, ABTB3, SULF2, SLC51B, FSTL4, HACD4, ZBTB7C, ENOX1, SMCO4, MED9, PPFIBP2, PURG, NCKAP5, LOXHD1, ALPP, NUPR2, ANK1, SCARA3, COL28A1, QSOX1, SGCD, PPIF, PAQR7, GASK1A, DAAM1, DGKG, RGS5, ADRA2B, PLEKHA6, TBL1X, KCNJ11, KCNJ12, DUSP4, LAMB3, STYXL1, ABCC6, NXPE4, CDHR3, CRB1, ZMIZ2, GPATCH2, LOXL4, DISP3, EPB41L4B, HPCAL1, WWC1, MYLK, PAQR6, SIL1, IFT52, PCSK1, S100A3, HAS2, AGTPBP1, AK5, TNFRSF21, HELT, FHIT, SPMIP6, ID4, IFT57, FAM241B, LPCAT2, ALDH1B1, ZNHIT3, FAM193B, EIPR1, ZFP36L1, XAGE5, MXI1, RPP25, PKP1, SFRP1, ARK2N, STRA6, MYO18A, PRSS3, PRR7, CFAP20DC, CAMK2B, CCDC182, TMOD2, TRIM32, AIRE, ZNF862, FAM184A, C6orf118, CILP2, PPP2R1B, PRDM5, CALM2, FANCA, FARS2, ANKRD30A, CFAP221, TMEM106C, BOD1, HEG1, SLC6A5, ADAMTS17, FAM3C, AUTS2, ATOH1, NANOS1, PTH2, C8B, TUT7, ST6GALNAC3, PTPRO, TAS2R14, GRIK2, CAMK1G, CENPA, GALNT2, CCDC33, CD34, POLL, SLCO4C1, MAMDC2, ADRA2C, PAK1, KCNN3, PTPRJ, HOPX, PIK3C3, PFKFB3, KDM4C, IQSEC1, OPTC, MVK, CCDC190, TRPA1, SRC, ARHGEF28, DTX1, SPIN1, KLHDC8A, VEGFA, HEPHL1, DENND3, TSEN2, CPNE2, TMEM45B, SNX9, GPR61, RETREG1, RPS7, DPP6, SMIM21, DNAJA2, WDR25, LCP1, RDH14, LDHD, DPYSL2, MLLT1, CORO2A, GPR20, WNT2, PPFIA4, PPM1L, ENTPD6, CRTC1, CHST1, ETS2, CDH1, MICAL2, FBXO38, SLC5A11, SPATA31E1, IFI27, NOD2, NEDD1, PRAG1, SLC37A1, EIF4EBP3, SPOCK1, WWOX, TTC29, CHST2, APOA1, NOL4L, SIRPA, TULP3, TTC12, PTPN2, CHAT, CHIC2, ITPK1, SYNDIG1, ADRB2, EVL, PPP1R12B, ACVRL1, CCDC185, ETS1, P4HA2, DPF3, SPSB4, ZBTB17, C14orf132, CLSTN2, MOGAT2, ADAMTS15, SCN5A, RAC2, FOXK1, SYN2, INSC, UNC5B, BPGM, AP3M1, TXK, SDK1, RALY, ACOXL, LMOD2, TNNI1, CCDC85C, ARSI, TGM2, PLD6, CD40LG, ZFHX3, FAM171A1, KLF13, MCF2L2, PCARE, SLC44A5, CCDC88C, HHAT, INO80C, WNT3, SLC25A33, PRKCE, FAM53A, FSHR, BATF3, BLACAT1, AQP6, ASIC2, EML6, ABLIM3, CTTNBP2, MARK1, ALG2, ACTBL2, ADAP1, BRD7, IFT81, MRPL46, LRRC32, KCNF1, PRRC2B, PXDN, NGF, CHST3, CD82, KCTD15, OR4F21, TFAP2B, RASD2, P2RY6, CYB5R2, SERPINB9, EBP, WIPF1, ZFPM1, TEX44, JAKMIP1, ORM2, KCNK17, SUGP1, SPPL2C, RET, TRAM2, LRRC4, JARID2, KALRN, EXOG, PRLR, HEYL, LTBP2, RANBP2, HHIPL2, INSM1, BDKRB1, MYRIP, NEDD9, MIS18A
